Paper: PMC11094025
Source: Rummagene, which extracts columns of genes from supplementary tables. Genes are given as human symbols even where the study used another organism, and not in the table's order.

Column: 44319_2024_125_MOESM2_ESM.xlsx-GST-ctrl_vs_GST-MSP-Unnamed_1
Genes (258): ACBD5, ACIN1, AHCTF1, AKAP11, ARHGEF12, ARHGEF5, ATXN2L, AUH, BPTF, BRIP1, CARD14, CASC3, CBLL1, CBX4, CCDC25, CCDC47, CCDC61, CCNC, CCPG1, CEBPZ, CERT1, CHRNA4, CLK2, CMYA5, CNTN1, COL5A1, COPA, COPB2, COPE, CPSF1, CPSF2, CPSF4, CPSF6, CPSF7, CRTAP, CSNK1A1, CSNK1E, CSTF1, CSTF2, CSTF2T, CSTF3, CTNNB1, CWF19L2, DAZAP1, DDX17, DHX30, EHMT1, EIF4A3, ELAVL1, ELAVL2, ETF1, EVI5, EXO1, FAF1, FAM120A, FAM91A1, FBXO3, FIP1L1, FMR1, FXR1, FXR2, FYTTD1, G3BP2, GFPT2, GRPEL1, HNRNPA3, HNRNPC, HNRNPDL, HNRNPL, HNRNPR, HTRA1, IGF2BP1, IGF2BP2, IGF2BP3, ITCH, JMY, KLHL12, KNOP1, KPNA1, LARP1, LGALS3BP, LMNA, LPIN1, LSG1, LSM1, LSM12, LTAP1, LTV1, LUC7L3, MAGOH, MAGOHB, MAS1, MCM10, MIGA2, MOV10, MRPS10, MTMR3, NBR1, NCBP1, NCBP3, NCOA5, NELFE, NF1, NFIB, NFIC, NFIX, NUDT21, NUFIP2, OSBP, OSBP2, OSBPL10, OSBPL11, OSBPL1A, OSBPL2, OSBPL3, OSBPL6, OSBPL9, P3H1, P3H2, PABPC1, PABPC4, PABPN1, PAIP1, PAPOLG, PARP12, PARP2, PEG10, PELP1, PIP4K2B, PITPNM1, PITPNM2, PITPNM3, PJA2, PKM, PNN, POGZ, POLDIP2, PPP1R12C, PRKACA, PRKACB, PRKAR1A, PRKAR1B, PRPF38B, PRRC2A, PRRC2C, PTBP1, PTBP2, PTBP3, PURA, RAB3GAP1, RAB3GAP2, RACGAP1, RAD21L1, RALY, RASSF1, RBBP6, RBM15, RBM26, RBM8A, RBMX, RBMXL1, RELT, RLIG1, RMDN2, RMDN3, RNF111, RNF19A, RNPS1, RPL10, RSL24D1, SACK1G, SAFB2, SALL4, SAMD9, SAP18, SART3, SCG3, SENP3, SENP7, SERPINC1, SERPIND1, SH3RF1, SHFL, SIRT1, SLC25A48, SMARCA5, SMG6, SNIP1, SNRNP70, SNX18, SNX33, SON, SPEG, SRRM2, SRSF1, SRSF10, SRSF3, SRSF7, SRSF8, SRSF9, STAU2, STK3, STRBP, SYNRG, TACC1, TAF10, TAF12, TAF4, TAF5, TAF6, TAF7, TDRD3, THOC2, THOC6, TNKS, TOP1, TOP3B, TRA2A, TRA2B, TRIOBP, TSNAXIP1, TSPYL2, TTC1, TUBB1, TUT1, TUT7, TWNK, U2AF2, UBXN7, UNK, UPF1, UPF2, UPF3B, VAPB, VIRMA, VPS13A, VPS13C, VTN, WDR33, WDR44, WTAP, WWP1, WWP2, YBX1, YTHDC1, YTHDF1, YTHDF3, ZC3H13, ZCCHC3, ZDBF2, ZMYND8, ZNF277, ZNF326, ZNF512, ZNF541, ZNF592, ZNF638, ZNF687

Column: 44319_2024_125_MOESM3_ESM.xlsx-GST-MSP_asyn_vs_GST-MSP_Mitotic-Unnamed_1
Genes (152): AATF, AFTPH, AHCTF1, AHCYL1, AKAP13, ARHGAP26, ATG13, AURKA, AURKB, BAZ2A, BCR, BICD2, BLM, BOP1, BRIP1, BYSL, CABIN1, CCNB1, CCNB2, CDC7, CDCA8, CDK1, CENPC, CENPK, CENPQ, CHAMP1, CKAP2, CLK2, CLK3, CLK4, DBF4, DDX18, DNTTIP2, DOT1L, FAAP24, FBL, GMNN, GTPBP4, GTSE1, HEATR1, HEATR5B, HJURP, HKDC1, HMG20A, HMMR, IMP3, IMP4, KCTD7, KHDRBS2, KIF18B, KIF23, KIF2C, KIFC1, KLHL12, KNSTRN, LLPH, MAK16, MICAL3, MKI67, MLLT10, MPHOSPH10, MRTO4, MYBL1, MYH6, NAT10, NCKAP5L, NCOA5, NFIA, NGDN, NOC4L, NOL11, NOL6, NOP16, NOP2, NOP56, NUSAP1, OBI1, OIP5, PHF14, PLK1, PPHLN1, PTPN12, PUM3, PWP2, RACGAP1, RAI1, RB1CC1, RBM12B, RBMX, RBMXL1, REXO4, RMI1, RMI2, RPF1, RPF2, RPL29, RPS28, RRP1, RRP15, RRP8, RRS1, RSL1D1, RSL24D1, SACK1D, SAFB, SAFB2, SGO2, SLTM, SMTN, SNU13, SNX2, SPAG5, SRSF10, SRSF3, SRSF4, SRSF7, SRSF9, STIM1, STIM2, SYNE2, SYNRG, TCF20, TOP3A, TP53BP1, TPX2, TRA2A, TRA2B, TRIOBP, TROAP, TXNDC15, UBE2S, UBN1, UBN2, USP20, USP28, USP33, UTP14A, UTP15, UTP18, UTP6, VPS13A, WASHC2A, WASHC3, WASHC4, WASHC5, WDR12, WDR36, WDR46, WDR47, WDR74, YTHDC1, ZNF326

Column: 44319_2024_125_MOESM4_ESM.xlsx-GST-ctrl_vs_GST-MSP-Unnamed_1
Genes (397): ACBD5, ACIN1, AFTPH, AHCTF1, AHCYL1, AHNAK2, AKAP11, AKAP13, AKAP17A, ALOX5, ANAPC16, ANAPC5, ARHGAP26, ARHGEF12, ARHGEF5, ATG13, ATXN2L, AUH, BAZ1B, BAZ2A, BCKDK, BCR, BICD2, BLM, BLTP1, BPIFA1, BPTF, BRIP1, BRIX1, CABIN1, CALCOCO1, CARD14, CASC3, CBLL1, CCDC25, CCDC28A, CCDC47, CCDC61, CCDC9B, CCNB2, CCNC, CCPG1, CDC7, CDKN2A, CDYL2, CEBPZ, CENPC, CENPK, CENPT, CERT1, CHAMP1, CHRNA4, CHTOP, CLK2, CLK3, CLK4, COL5A1, COPA, COPB2, COPE, CPSF1, CPSF2, CPSF4, CPSF6, CPSF7, CRTAP, CSNK1A1, CSNK1D, CSNK1E, CSTF1, CSTF2, CSTF2T, CSTF3, CWF19L2, DBF4, DDX17, DDX18, DDX21, DDX24, DDX27, DDX54, DDX56, DHX30, DHX57, DOT1L, EBNA1BP2, EHMT1, EIF2AK3, EIF4A3, ELAVL1, ELAVL2, ENTPD8, ERF, ETF1, EVI5, EXO1, FAAP24, FAF1, FBL, FBP1, FBXO3, FIP1L1, FMR1, FOS, FTSJ3, FXR1, FXR2, GFPT2, GNL2, GPATCH4, GTPBP4, H1-4, H1-5, HBB, HDGF, HEATR5B, HIRA, HMG20A, HMMR, HNRNPA1L2, HNRNPA2B1, HNRNPA3, HNRNPC, HNRNPDL, HNRNPL, HNRNPR, HOMER3, IFT56, IGF2BP1, IGF2BP3, IGHMBP2, IMP4, ITCH, JMY, KAT6A, KCTD7, KHDRBS2, KIF23, KLHL12, KNOP1, KNSTRN, KPNA1, LARP1, LGALS3BP, LIN54, LLPH, LPIN1, LSG1, LSM1, LTAP1, LTV1, LUC7L, LUC7L3, MACROH2A1, MAGOH, MAGOHB, MCM10, MED18, MICAL3, MIGA2, MKI67, MLLT10, MOV10, MPHOSPH10, MPHOSPH8, MPRIP, MRPS33, MRTFB, MYBL1, MYH6, MYH7, NBR1, NCBP1, NCBP3, NCKAP5L, NCOA5, NELFE, NFIA, NFIB, NFIX, NIFK, NNT, NOC3L, NONO, NOP2, NOP53, NR4A1, NUDT16L1, NUDT21, NUFIP2, OBI1, OBSCN, OSBP, OSBP2, OSBPL10, OSBPL11, OSBPL1A, OSBPL2, OSBPL3, OSBPL6, OSBPL9, P3H1, P3H2, PABPC1, PABPC4, PACS1, PAK1IP1, PELP1, PHF14, PIP4K2B, PITPNM1, PITPNM2, PITPNM3, PJA2, PLCB1, PLK1, PNN, POGZ, POLDIP2, PPHLN1, PPIG, PPP1R12C, PPP2R3A, PRKACA, PRKACB, PRKAR1A, PRKAR1B, PRPF38B, PRRC2A, PRRC2C, PTBP3, PTPN12, PURA, RAB3GAP1, RAB3GAP2, RACGAP1, RAD21L1, RAI1, RAI14, RALY, RASSF1, RB1CC1, RBBP6, RBM12B, RBM14, RBM15, RBM15B, RBM26, RBM8A, RBMX, RBMXL1, RMDN3, RMI1, RMI2, RNF111, RNF19A, RNPS1, RPF1, RPL13, RPL13A, RPL15, RPL18, RPL19, RPL29, RPL36, RPL4, RPL6, RPL7, RPL7A, RPS24, RRP1, RRP12, RRP15, RRS1, RSL1D1, RSL24D1, SACK1D, SACK1G, SAFB, SAFB2, SALL4, SAP18, SART3, SCG3, SENP3, SENP7, SERBP1, SETD2, SFPQ, SHARPIN, SHFL, SIRT1, SLC25A16, SLTM, SMARCA5, SNIP1, SNRNP70, SNX2, SON, SORBS1, SPAG5, SPATS2L, SPEG, SPEN, SPTY2D1, SRRM2, SRRT, SRSF1, SRSF10, SRSF2, SRSF3, SRSF4, SRSF5, SRSF7, SRSF8, SRSF9, STAU1, STIM2, STK3, STK4, SURF6, SYNE2, SYNRG, TACC1, TACC2, TAF10, TAF12, TAF15, TAF4, TAF5, TAF6, TASOR, TASOR2, TCF20, TDRD3, THOC2, THOC6, TNNT2, TOP1, TOP3A, TOP3B, TP53BP1, TRA2A, TRA2B, TRIM41, TRIOBP, TSPYL2, TSR1, TTC1, TTF1, TUBB1, TUT1, TUT7, TWNK, TXNDC15, U2AF2, UBN1, UBN2, UBXN7, UNK, UPF1, UPF3B, USP20, USP33, USP36, UTP14C, VANGL1, VAPB, VIRMA, VPS13A, VPS13C, VPS13D, VTN, WASHC2A, WASHC3, WASHC4, WASHC5, WDR33, WDR44, WDR47, WTAP, WWP1, WWP2, XPC, YBX1, YBX3, YLPM1, YTHDC1, ZC3H13, ZC3H18, ZCCHC9, ZDBF2, ZMYND8, ZNF326, ZNF541, ZNF592, ZNF638

Column: 44319_2024_125_MOESM5_ESM.xlsx-GST-ctrl_asyn_vs_GST-ctrl_mito-Unnamed_1
Genes (38): ATXN2L, BCOR, COL6A1, DERPC, DMTN, DOCK9, ERF, FLII, LIMCH1, LLGL1, LLGL2, LRCH4, LRRFIP2, MARCKSL1, MPDZ, MYO18A, NCOR2, NUP214, NUP35, NUP62, NUP88, NUP98, PALMD, PARD6B, PLEKHF2, PPP1R12A, PRKCI, PROCR, PROSER2, RAE1, RNF185, SDCBP, SLAIN2, SOAT1, SPECC1L, TJP1, UACA, UBAP2L
